Paper: PMC11588536
Gene lists read by software from the paper's tables and supplementary files (Rummagene). Names were converted to human gene symbols, whatever the organism studied; row order is not kept.

Column: v1.xml-Appendix_1-Type_of_DNA_Testing
Genes (9): ABCC6 ADA2 COL3A1 CTSA FBN1 HTRA1 NOTCH3 POLG TREX1
